Source: Rummagene, which extracts columns of genes from supplementary tables. Genes are given as human symbols even where the study used another organism, and not in the table's order.

Genes (12): CSRP3, SCN1A, CDC25C, NFKB2, NOS1, SCN8A, PRIM2, GTF2H4, DDX20, PPM1G, NDUFV1, KIF3C
Column: gb-2008-9-10-r157-S2.txt--RFC1
Caption: of Boolean implications in the human, mouse and fruit fly datasets. Additional data file **2**  Additional data file 2Each line is a tab separated HUGO gene symbol name  Click here for file

Genes (12): FBXL6, CDC25C, BYSL, RAB3A, CHRM5, RELB, STXBP1, DBR1, IDH3B, SYN2, ACTN2, PRIM2
Column: gb-2008-9-10-r157-S2.txt--XPO1
Caption: of Boolean implications in the human, mouse and fruit fly datasets. Additional data file **2**  Additional data file 2Each line is a tab separated HUGO gene symbol name  Click here for file

Paper: PMC2760884
